Gene lists read by software from the paper's tables and supplementary files (Rummagene). Names were converted to human gene symbols, whatever the organism studied; row order is not kept.

Genes (1123): AACS, AAR2, ABCA7, ABCB10, ABCB4, ABCB8, ABCB9, ABCG1, ABHD16A, ABHD6, ABHD8, ACAA1, ACAD11, ACAD9, ACADL, ACLY, ACO2, ACTN1, ACTR10, ACTR2, ACVR1B, ACYP2, ADAM9, ADCYAP1R1, ADGRG1, ADGRV1, AFF4, AFTPH, AGPAT1, AGPAT3, AGRN, AGT, AIMP1, AK1, AKAP17A, ALDH1B1, ALDH1L1, ALDH3A2, ALDH5A1, ALDH6A1, ALDOC, ALG2, ALS2, ALYREF, AMIGO1, AMPD2, AMPH, ANK2, ANKRD34B, ANKRD6, ANKS1A, ANO6, AOC3, APBA2, APC2, APCDD1, APLP2, APMAP, APPL2, ARAF, ARHGAP20, ARHGAP24, ARHGAP32, ARHGAP39, ARHGAP45, ARHGEF11, ARHGEF2, ARIH2, ARL16, ARMC10, ARMC8, ARPP21, ARSA, ARSB, ASH1L, ASIC1, ASTE1, ATF6B, ATG101, ATG5, ATP11A, ATP13A2, ATP1A1, ATP1A2, ATP2B4, ATP5ME, ATP6V0A1, ATP6V0C, ATP6V1C1, ATP6V1E1, ATP6V1G2, ATPAF1, ATRN, AVPI1, B3GALNT1, B3GNT2, BAALC, BAG6, BBOF1, BCAS1, BCKDHB, BDH1, BIN1, BIRC2, BLMH, BOLA1, BRF1, BRICD5, BRPF1, BRPF3, BRWD1, BSN, BTBD19, BTBD2, BTBD8, BUD13, BZW2, C11orf87, C17orf58, C18orf21, C1D, C1QTNF4, C1S, C1orf146, C5orf63, C6orf47, CA2, CACNA1A, CACNB3, CACNG8, CALM2, CAMLG, CAP2, CAPN5, CARMIL1, CARMIL2, CARS2, CARTPT, CASKIN1, CAV1, CAV2, CBLL1, CBR4, CBX7, CCDC134, CCDC32, CCDC91, CCK, CCNG1, CCNL1, CCNL2, CCNQ, CCPG1, CD2BP2, CD47, CD82, CDC25B, CDC26, CDC37, CDC42BPA, CDH13, CDH22, CDHR1, CDK19, CDK9, CDKL1, CELSR3, CEP290, CERT1, CFDP1, CGNL1, CHAMP1, CHGB, CHMP1A, CHMP4B, CHST2, CHTF18, CHTOP, CIAO1, CIRSR, CIZ1, CKB, CLCC1, CLDN10, CLDND1, CLEC12A, CLIP1, CLNS1A, CLTA, CLYBL, CMAS, CMC4, CMTM5, CMTR1, CNIH2, CNIH4, CNKSR3, CNNM2, CNOT3, CNTN2, COASY, COG2, COG6, COG7, COL4A1, COL4A2, COMMD3, COMMD6, COPS2, COPS4, COQ10B, COQ3, COQ7, COQ8A, CORO6, COX19, COX4I1, COX6B1, CPE, CPNE5, CPSF3, CRBN, CREB3, CRELD1, CRIPT, CROCC, CRTAP, CSF1R, CSPG4, CTC1, CTIF, CTNS, CTSA, CUL4A, CWC22, CX3CL1, CXCL12, CXCL14, CYB561D1, CYB5R4, CYBC1, CYRIA, CYTH2, CYTH3, DAGLA, DAP3, DAXX, DAZAP1, DCAF8, DCLK2, DCLK3, DCP1A, DCP1B, DCTN4, DCUN1D1, DCUN1D4, DDI2, DDX10, DDX23, DDX24, DEF8, DENND2B, DENND3, DENND5A, DERA, DGAT1, DGKB, DHX35, DHX36, DIP2B, DIPK2A, DIRAS1, DIRAS2, DISP2, DIXDC1, DKC1, DKK3, DMTN, DNAAF10, DNAJA2, DNAJB12, DNAJB5, DNAJC10, DNAJC12, DNHD1, DNMT1, DOCK4, DOCK9, DOP1B, DRC5, DRG1, DST, DTD1, DTX3, DUSP7, DUT, DYNC1LI1, DYNC2H1, DZIP1, E2F6, EBPL, EDEM2, EDIL3, EEF1A2, EEF2K, EFCAB14, EFS, EFTUD2, EIF2A, EIF2AK1, EIF2AK3, EIF3K, EIF4A3, EIF4EBP1, ELAPOR1, ELAVL2, ELK4, ELMO1, ELOVL4, EMC2, EMC8, EME2, ENPP4, ENPP5, ENTPD5, ENTPD6, ENTREP3, EPS15L1, ERCC8, ERMARD, ERO1A, ETV1, EVI5L, EXD2, EXOC1, F2R, FABP7, FAF2, FAM120B, FAM131C, FAM168A, FAM20C, FASTKD4, FBRS, FBXO31, FBXO42, FBXW2, FCHO1, FECH, FHIP1B, FHOD3, FKBP4, FN3KRP, FOCAD, FOXJ2, FOXJ3, FOXRED1, FRYL, FSTL1, FTSJ1, FUNDC2, FURIN, FXYD1, GABBR1, GABRA4, GABRA5, GABRG2, GAD1, GALE, GALNT2, GALNT9, GATAD2A, GATM, GBE1, GCC2, GCDH, GET4, GFM1, GFM2, GFRA1, GGA1, GGA2, GGACT, GGPS1, GGT7, GID4, GIGYF2, GJC2, GLRX5, GMPPB, GMPR, GNAL, GNAT1, GNE, GNG10, GNG13, GNG2, GOLGA1, GOLGA7, GOLGB1, GPAA1, GPATCH8, GPLD1, GPR155, GPR85, GPX3, GRIA1, GRIK2, GRIK5, GRIN1, GRM1, GSN, GSTM2, GSTM4, GSTZ1, GTF2IRD1, GTF3C4, GTF3C5, GTPBP3, GUCD1, GUCY1A1, GUK1, GXYLT1, HAP1, HAPLN4, HDAC2, HDAC3, HDAC5, HEYL, HIF1A, HIRIP3, HMG20A, HMGCL, HNRNPH1, HNRNPUL1, HPCAL4, HSF1, HSP90B1, HSPA12A, HSPD1, HSPH1, HVCN1, HYOU1, IFT122, IFT140, IFT22, IFT27, IGF2, IGFBP7, IGFBPL1, IGSF11, IGSF21, INA, INPP5F, IRS2, IST1, ITGA6, ITM2C, IVD, IVNS1ABP, JUN, KARS1, KBTBD2, KCNA2, KCNQ2, KCNQ5, KCTD1, KCTD18, KDM1B, KIAA0930, KIAA1143, KIAA1191, KIF13A, KIF5A, KIF5C, KLHDC10, KLHDC2, KLHDC8B, KLHL36, KLHL7, KLHL9, KMT2B, KRI1, L3MBTL2, LACTB, LAMP1, LAPTM5, LENG1, LEO1, LEPROT, LGALSL, LHFPL2, LIMK2, LMF2, LMTK1, LPCAT2, LPL, LRCH4, LRP1, LRP10, LRP8, LRPAP1, LRRC1, LRRC28, LSM14A, LTBP4, LUZP2, LZTS2, MAFG, MAG, MAGI2, MAGI3, MAK16, MAL2, MANF, MAP1S, MAP2, MAP3K11, MAP4K3, MAP4K4, MAP7D1, MAPK4, MAPK8IP2, MAPKAPK3, MAPKBP1, MAT2B, MAU2, MBD5, MBLAC2, MBP, MBTPS1, MCEE, MCMDC2, MDH1, MDH2, ME1, MECR, MED23, MED6, MED9, MEF2C, MESD, METTL14, METTL22, METTL25B, MFGE8, MFN1, MFSD6, MICAL3, MICOS10, MIER2, MINAR2, MKRN2, MLH1, MLST8, MMAA, MOBP, MON1B, MORC2, MPDZ, MPHOSPH6, MPPED1, MPV17L2, MRAP2, MRAS, MRC2, MRO, MRPL12, MRPL17, MRPL24, MRPL35, MRPL42, MRPL46, MRPL52, MTCH1, MTMR1, MTMR10, MTMR3, MTSS1, MTUS1, MTUS2, MVB12A, MXRA8, MYEF2, MYH6, MYO10, NARS1, NAV2, NBEAL2, NCAN, NCEH1, NCK1, NCLN, NCOR1, NCS1, NDNF, NDRG4, NDUFA3, NDUFAB1, NDUFB10, NDUFB4, NECAB2, NECAP2, NELL2, NEU1, NEU2, NEURL1, NFAM1, NFASC, NFATC2, NFE2L2, NFRKB, NFX1, NFYB, NGDN, NGEF, NHERF2, NID1, NINJ2, NIPAL3, NIPAL4, NKAIN4, NME1, NOA1, NOAZFP, NPAT, NPC1, NPC1L1, NPDC1, NPL, NR2C2AP, NRF1, NTM, NUBP2, NUDT13, NUDT7, NUDT9, NUMA1, NUP50, NUTF2, NXPH3, NYAP1, OCEL1, OCIAD1, OLIG2, OPRL1, OPRM1, OSBPL1A, OSBPL6, OTOF, OTUD7B, OXCT1, OXR1, P2RY6, P4HA2, PACSIN1, PADI2, PAGR1, PALM, PAMR1, PANX2, PAQR4, PARVA, PBXIP1, PCCB, PCED1A, PCGF6, PCNX1, PCSK2, PCYT1A, PCYT2, PDE1A, PDE4DIP, PDE9A, PDGFB, PDGFRB, PDLIM3, PDLIM7, PDS5B, PDYN, PDZD7, PEF1, PELI3, PES1, PEX11A, PEX11B, PEX5L, PFKFB3, PFKL, PGLS, PGP, PHACTR1, PHKB, PHLPP1, PHOSPHO2, PI4KA, PICALM, PICK1, PIGB, PIGH, PIK3C2B, PIK3R1, PIM3, PIP4K2A, PKD1L3, PKMYT1, PKN3, PLA2G12A, PLA2G6, PLAT, PLCB4, PLD1, PLEC, PLEKHF1, PLEKHH1, PLLP, PLPP4, PLPPR1, PLPPR3, PLXNA1, PMEPA1, PODXL, PODXL2, POGLUT3, POLL, POLR3A, POLR3H, POMK, POMT2, POT1, PPIE, PPP1R10, PPP1R12B, PPP2R5B, PPP6R3, PRCP, PRDM15, PRDX1, PRELP, PREP, PRKAR1B, PRKCI, PRKCZ, PRKRIP1, PRMT5, PRMT7, PRR3, PRR36, PRR5L, PRRC2A, PSAP, PSIP1, PSMC2, PSMC5, PSME3, PSME4, PTCD2, PTDSS2, PTGES3, PTN, PTPN23, PTPN5, PTS, PTTG1IP, PUM2, PUS10, PVALB, PWWP3A, PXMP4, PXYLP1, PYCR3, PYGB, PYGO2, RAB11FIP3, RAB12, RAB14, RAB15, RAB31, RAB3B, RAB3D, RABGAP1, RABGGTB, RAI1, RALGAPB, RANBP2, RAP1GAP, RAP2C, RAPGEF2, RAPGEF3, RAPGEF4, RARG, RASL11B, RASSF5, RBBP4, RBM24, RBMX, RBP4, RCAN2, RECK, REEP6, RELCH, RET, REXO1, RFNG, RFX1, RGL1, RGMA, RGS3, RGS8, RHPN1, RIC8A, RIOK3, RLIG1, RNF123, RNF144A, RNF144B, RNF157, RNF215, RNF6, RNFT2, RNMT, RNPEP, RPA1, RPF2, RPGRIP1L, RPH3A, RPL17-C18orf32, RPP14, RPRD1B, RPS16, RPS21, RPS27A, RPS7, RRAGD, RRAS2, RRP1, RRP1B, RTN1, RTN4, RTN4IP1, RTRAF, RUNDC3A, RUSF1, RYR2, SACM1L, SACS, SALL2, SAMD9L, SASH1, SBF1, SBNO2, SC5D, SCAF11, SCN5A, SCPEP1, SCRN1, SCRT1, SDC3, SDCBP, SDE2, SEC14L2, SEC23A, SELENOO, SEMA3G, SEMA4G, SEMA5A, SEMA6D, SEPTIN11, SERINC5, SETD2, SEZ6, SF3A1, SFXN1, SGCB, SH3RF1, SHMT2, SIPA1, SIPA1L2, SLBP, SLC11A2, SLC13A3, SLC15A2, SLC1A2, SLC25A11, SLC25A17, SLC25A18, SLC25A27, SLC2A13, SLC2A5, SLC35B4, SLC35F1, SLC35H1, SLC38A10, SLC39A3, SLC39A7, SLC5A5, SLC60A1, SLC61A1, SLC67A2, SLC6A7, SLC7A1, SLC7A11, SLC7A5, SLC7A6, SLC7A6OS, SLC8A3, SLC9A8, SLU7, SLX9, SMAD7, SMG7, SMIM19, SMIM7, SMNDC1, SMOX, SMURF1, SNAPIN, SND1, SNRK, SNRPN, SNX1, SNX15, SNX18, SNX27, SNX32, SNX8, SOCS5, SORT1, SOX8, SP1, SPAG9, SPEF1, SPG7, SPIRE1, SPOCK1, SPOCK3, SPOUT1, SPSB1, SQSTM1, SRC, SREBF1, SRR, SRRM2, SRSF3, SSBP4, SSTR3, ST3GAL4, STARD13, STAT2, STIM1, STIP1, STK32C, STK38, STK4, STK40, STMN4, STOM, STX16, STX4, STXBP5, SUCLG1, SULT4A1, SWI5, SYN1, SYNDIG1, SYNGR1, SYT12, SYT13, SYT17, TAB1, TAF6, TAF8, TAFA2, TAFA5, TBC1D2B, TBC1D5, TCAF1, TCF25, TCTN1, TDRKH, TELO2, TERF2IP, TEX10, TEX2, TFAM, TFDP1, TGFBRAP1, TGOLN2, TH, THEM6, THRAP3, THY1, TINAGL1, TKT, TLE2, TLNRD1, TM6SF1, TMCC3, TMED1, TMED2, TMED4, TMEM106B, TMEM106C, TMEM117, TMEM126A, TMEM132A, TMEM14A, TMEM14C, TMEM150C, TMEM176A, TMEM176B, TMEM229A, TMEM260, TMEM263, TMEM278, TMEM39B, TMEM44, TMEM59L, TMEM63C, TMEM69, TMEM70, TMOD1, TMOD2, TMUB2, TMX4, TNFAIP1, TNPO2, TNS2, TOP1MT, TOR1AIP1, TOR1B, TP53INP2, TPD52, TPI1, TRAM1, TRAPPC13, TRAPPC3, TRAPPC9, TRIL, TRIM45, TRNT1, TRPC1, TSC2, TSEN15, TSPAN12, TSPYL1, TSPYL4, TSR1, TSSC4, TSTD2, TTBK1, TTC27, TTC9, TTI1, TTI2, TTL, TTYH3, TWNK, TXLNA, TXNDC15, TXNDC16, U2SURP, UBA1, UBA5, UBA52, UBE2D1, UBE2H, UBE3A, UBR1, UBXN2B, ULK1, ULK2, UNC5B, UPF1, UQCRC1, USP13, USP19, USP46, USP5, USP53, USP6NL, VAPB, VARS1, VAV3, VBP1, VEZF1, VHLL, VIPAS39, VPS35L, VPS37B, VPS39, VPS45, VPS52, VTN, VXN, WASF3, WASHC5, WDFY3, WDR81, WFS1, WHRN, WIZ, WSB2, WWC1, YWHAQ, ZBTB9, ZC3H18, ZDHHC12, ZDHHC24, ZFHX2, ZFYVE19, ZMYND8, ZNF101, ZNF227, ZNF251, ZNF266, ZNF276, ZNF444, ZNF629, ZNF76, ZNF771, ZNHIT2, ZRANB2
Column: 41386_2021_1027_MOESM4_ESM.xlsx-Table_S11-Unnamed_5
Caption: expression fold changes associated with NIC SST were small (<2-fold) (Fig. 2C and Fig. **S3**)  Supplementary Tables 3,4,6-13

Genes (1123): AACS, AAR2, ABCA7, ABCB10, ABCB4, ABCB8, ABCB9, ABCG1, ABHD16A, ABHD6, ABHD8, ACAA1, ACAD11, ACAD9, ACADL, ACLY, ACO2, ACTN1, ACTR10, ACTR2, ACVR1B, ACYP2, ADAM9, ADCYAP1R1, ADGRG1, ADGRV1, AFF4, AFTPH, AGPAT1, AGPAT3, AGRN, AGT, AIMP1, AK1, AKAP17A, ALDH1B1, ALDH1L1, ALDH3A2, ALDH5A1, ALDH6A1, ALDOC, ALG2, ALS2, ALYREF, AMIGO1, AMPD2, AMPH, ANK2, ANKRD34B, ANKRD6, ANKS1A, ANO6, AOC3, APBA2, APC2, APCDD1, APLP2, APMAP, APPL2, ARAF, ARHGAP20, ARHGAP24, ARHGAP32, ARHGAP39, ARHGEF11, ARHGEF2, ARIH2, ARL16, ARMC10, ARMC8, ARPP21, ARSA, ARSB, ASH1L, ASIC1, ASTE1, ATF6B, ATG101, ATG5, ATP11A, ATP13A2, ATP1A1, ATP1A2, ATP2B4, ATP5ME, ATP6V0A1, ATP6V0C, ATP6V1C1, ATP6V1E1, ATP6V1G2, ATPAF1, ATRN, AVPI1, B3GALNT1, B3GNT2, BAALC, BAG6, BBOF1, BCAS1, BCKDHB, BDH1, BIN1, BIRC2, BLMH, BOLA1, BRF1, BRICD5, BRPF1, BRPF3, BRWD1, BSN, BTBD19, BTBD2, BTBD8, BUD13, BZW2, C11orf87, C17orf58, C18orf21, C1D, C1QTNF4, C1S, C1orf146, C5orf63, C6orf47, CA2, CACNA1A, CACNB3, CACNG8, CALM2, CAMLG, CAP2, CAPN5, CARMIL1, CARMIL2, CARS2, CARTPT, CASKIN1, CAV1, CAV2, CBLL1, CBR4, CBX7, CCDC134, CCDC32, CCDC91, CCK, CCNG1, CCNL1, CCNL2, CCNQ, CCPG1, CD2BP2, CD47, CD82, CDC25B, CDC26, CDC37, CDC42BPA, CDH13, CDH22, CDHR1, CDK19, CDK9, CDKL1, CELSR3, CEP290, CERT1, CFDP1, CGNL1, CHAMP1, CHGB, CHMP1A, CHMP4B, CHST2, CHTF18, CHTOP, CIAO1, CIRSR, CIZ1, CKB, CLCC1, CLDN10, CLDND1, CLEC12A, CLIP1, CLNS1A, CLTA, CLYBL, CMAS, CMC4, CMTM5, CMTR1, CNIH2, CNIH4, CNKSR3, CNNM2, CNOT3, CNTN2, COASY, COG2, COG6, COG7, COL4A1, COL4A2, COMMD3, COMMD6, COPS2, COPS4, COQ10B, COQ3, COQ7, COQ8A, CORO6, COX19, COX4I1, COX6B1, CPE, CPNE5, CPSF3, CRBN, CREB3, CRELD1, CRIPT, CROCC, CRTAP, CSF1R, CSPG4, CTC1, CTIF, CTNS, CTSA, CUL4A, CWC22, CX3CL1, CXCL12, CXCL14, CYB561D1, CYB5R4, CYBC1, CYRIA, CYTH2, CYTH3, DAGLA, DAP3, DAXX, DAZAP1, DCAF8, DCLK2, DCLK3, DCP1A, DCP1B, DCTN4, DCUN1D1, DCUN1D4, DDI2, DDX10, DDX23, DDX24, DEF8, DENND2B, DENND3, DENND5A, DERA, DGAT1, DGKB, DHX35, DHX36, DIP2B, DIPK2A, DIRAS1, DIRAS2, DISP2, DIXDC1, DKC1, DKK3, DMTN, DNAAF10, DNAJA2, DNAJB12, DNAJB5, DNAJC10, DNAJC12, DNHD1, DNMT1, DOCK4, DOCK9, DOP1B, DRC5, DRG1, DST, DTD1, DTX3, DUSP7, DUT, DYNC1LI1, DYNC2H1, DZIP1, E2F6, EBPL, EDEM2, EDIL3, EEF1A2, EEF2K, EFCAB14, EFS, EFTUD2, EIF2A, EIF2AK1, EIF2AK3, EIF3K, EIF4A3, EIF4EBP1, ELAPOR1, ELAVL2, ELK4, ELMO1, ELOVL4, EMC2, EMC8, EME2, ENPP4, ENPP5, ENTPD5, ENTPD6, ENTREP3, EPS15L1, ERCC8, ERMARD, ERO1A, ETV1, EVI5L, EXD2, EXOC1, F2R, FABP7, FAF2, FAM120B, FAM131C, FAM168A, FAM20C, FASTKD4, FBRS, FBXO31, FBXO42, FBXW2, FCHO1, FECH, FHIP1B, FHOD3, FKBP4, FN3KRP, FOCAD, FOXJ2, FOXJ3, FOXRED1, FRYL, FSTL1, FTSJ1, FUNDC2, FURIN, FXYD1, GABBR1, GABRA4, GABRA5, GABRG2, GAD1, GALE, GALNT2, GALNT9, GATAD2A, GATM, GBE1, GCC2, GCDH, GET4, GFM1, GFM2, GFRA1, GGA1, GGA2, GGACT, GGPS1, GGT7, GID4, GIGYF2, GJC2, GLRX5, GMPPB, GMPR, GNAL, GNAT1, GNE, GNG10, GNG13, GNG2, GOLGA1, GOLGA7, GOLGB1, GPAA1, GPATCH8, GPLD1, GPR155, GPR85, GPX3, GRIA1, GRIK2, GRIK5, GRIN1, GRM1, GSN, GSTM2, GSTM4, GSTZ1, GTF2IRD1, GTF3C4, GTF3C5, GTPBP3, GUCD1, GUCY1A1, GUK1, GXYLT1, HAP1, HAPLN4, HDAC2, HDAC3, HDAC5, HEYL, HIF1A, HIRIP3, HMG20A, HMGCL, HNRNPH1, HNRNPUL1, HPCAL4, HSF1, HSP90B1, HSPA12A, HSPD1, HSPH1, HVCN1, HYOU1, IFT122, IFT140, IFT22, IFT27, IGF2, IGFBP7, IGFBPL1, IGSF11, IGSF21, INA, INPP5F, IRS2, IST1, ITGA6, ITM2C, IVD, IVNS1ABP, JUN, KARS1, KBTBD2, KCNA2, KCNQ2, KCNQ5, KCTD1, KCTD18, KDM1B, KIAA0930, KIAA1143, KIAA1191, KIF13A, KIF5A, KIF5C, KLHDC10, KLHDC2, KLHDC8B, KLHL36, KLHL7, KLHL9, KMT2B, KRI1, L3MBTL2, LACTB, LAMP1, LAPTM5, LENG1, LEO1, LEPROT, LGALSL, LHFPL2, LIMK2, LMF2, LMTK1, LPCAT2, LPL, LRCH4, LRP1, LRP10, LRP8, LRPAP1, LRRC1, LRRC28, LSM14A, LTBP4, LUZP2, LZTS2, MAFG, MAG, MAGI2, MAGI3, MAK16, MAL2, MANF, MAP1S, MAP2, MAP3K11, MAP4K3, MAP4K4, MAP7D1, MAPK4, MAPK8IP2, MAPKAPK3, MAPKBP1, MAT2B, MAU2, MBD5, MBLAC2, MBP, MBTPS1, MCEE, MCMDC2, MDH1, MDH2, ME1, MECR, MED23, MED6, MED9, MEF2C, MESD, METTL14, METTL22, METTL25B, MFGE8, MFN1, MFSD6, MICAL3, MICOS10, MIER2, MINAR2, MKRN2, MLH1, MLST8, MMAA, MOBP, MON1B, MORC2, MPDZ, MPHOSPH6, MPPED1, MPV17L2, MRAP2, MRAS, MRC2, MRO, MRPL12, MRPL17, MRPL24, MRPL35, MRPL42, MRPL46, MRPL52, MTCH1, MTMR1, MTMR10, MTMR3, MTSS1, MTUS1, MTUS2, MVB12A, MXRA8, MYEF2, MYH6, MYO10, NARS1, NAV2, NBEAL2, NCAN, NCEH1, NCK1, NCLN, NCOR1, NCS1, NDNF, NDRG4, NDUFA3, NDUFAB1, NDUFB10, NDUFB4, NECAB2, NECAP2, NELL2, NEU1, NEU2, NEURL1, NFAM1, NFASC, NFATC2, NFE2L2, NFRKB, NFX1, NFYB, NGDN, NGEF, NHERF2, NID1, NINJ2, NIPAL3, NIPAL4, NKAIN4, NME1, NOA1, NOAZFP, NPAT, NPC1, NPC1L1, NPDC1, NPL, NR2C2AP, NRF1, NTM, NUBP2, NUDT13, NUDT7, NUDT9, NUMA1, NUP50, NUTF2, NXPH3, NYAP1, OCEL1, OCIAD1, OLIG2, OPRL1, OPRM1, OSBPL1A, OSBPL6, OTOF, OTUD7B, OXCT1, OXR1, P2RY6, P4HA2, PACSIN1, PADI2, PAGR1, PALM, PAMR1, PANX2, PAQR4, PARVA, PBXIP1, PCCB, PCED1A, PCGF6, PCNX1, PCSK2, PCYT1A, PCYT2, PDE1A, PDE4DIP, PDE9A, PDGFB, PDGFRB, PDLIM3, PDLIM7, PDS5B, PDYN, PDZD7, PEF1, PELI3, PES1, PEX11A, PEX11B, PEX5L, PFKFB3, PFKL, PGLS, PGP, PHACTR1, PHKB, PHLPP1, PHOSPHO2, PI4KA, PICALM, PICK1, PIGB, PIGH, PIK3C2B, PIK3R1, PIM3, PIP4K2A, PKD1L3, PKMYT1, PKN3, PLA2G12A, PLA2G6, PLAT, PLCB4, PLD1, PLEC, PLEKHF1, PLEKHH1, PLLP, PLPP4, PLPPR1, PLPPR3, PLXNA1, PMEPA1, PODXL, PODXL2, POGLUT3, POLL, POLR3A, POLR3H, POMK, POMT2, POT1, PPIE, PPP1R10, PPP1R12B, PPP2R5B, PPP6R3, PRCP, PRDM15, PRDX1, PRELP, PREP, PRKAR1B, PRKCI, PRKCZ, PRKRIP1, PRMT5, PRMT7, PRR3, PRR36, PRR5L, PRRC2A, PRRC2B, PSAP, PSIP1, PSMC2, PSMC5, PSME3, PSME4, PTCD2, PTDSS2, PTGES3, PTN, PTPN23, PTPN5, PTS, PTTG1IP, PUM2, PUS10, PVALB, PWWP3A, PXMP4, PXYLP1, PYCR3, PYGB, PYGO2, RAB11FIP3, RAB12, RAB14, RAB15, RAB31, RAB3B, RAB3D, RABGAP1, RABGGTB, RAI1, RALGAPB, RANBP2, RAP1GAP, RAP2C, RAPGEF2, RAPGEF3, RAPGEF4, RARG, RASL11B, RASSF5, RBBP4, RBM24, RBMX, RBP4, RCAN2, RECK, REEP6, RELCH, RET, REXO1, RFNG, RFX1, RGL1, RGMA, RGS3, RGS8, RHPN1, RIC8A, RIOK3, RLIG1, RNF123, RNF144A, RNF144B, RNF157, RNF215, RNF6, RNFT2, RNMT, RNPEP, RPA1, RPF2, RPGRIP1L, RPH3A, RPL17-C18orf32, RPP14, RPRD1B, RPS16, RPS21, RPS27A, RPS7, RRAGD, RRAS2, RRP1, RRP1B, RTN1, RTN4, RTN4IP1, RTRAF, RUNDC3A, RUSF1, RYR2, SACM1L, SACS, SALL2, SAMD9L, SASH1, SBF1, SBNO2, SC5D, SCAF11, SCN5A, SCPEP1, SCRN1, SCRT1, SDC3, SDCBP, SDE2, SEC14L2, SEC23A, SELENOO, SEMA3G, SEMA4G, SEMA5A, SEMA6D, SEPTIN11, SERINC5, SETD2, SEZ6, SF3A1, SFXN1, SGCB, SH3RF1, SHMT2, SIPA1, SIPA1L2, SLBP, SLC11A2, SLC13A3, SLC15A2, SLC1A2, SLC25A11, SLC25A17, SLC25A18, SLC25A27, SLC2A13, SLC2A5, SLC35B4, SLC35F1, SLC35H1, SLC38A10, SLC39A3, SLC39A7, SLC5A5, SLC60A1, SLC61A1, SLC67A2, SLC6A7, SLC7A1, SLC7A11, SLC7A5, SLC7A6, SLC7A6OS, SLC8A3, SLC9A8, SLU7, SLX9, SMAD7, SMG7, SMIM19, SMIM7, SMNDC1, SMOX, SMURF1, SNAPIN, SND1, SNRK, SNRPN, SNX1, SNX15, SNX18, SNX27, SNX32, SNX8, SOCS5, SORT1, SOX8, SP1, SPAG9, SPEF1, SPG7, SPIRE1, SPOCK1, SPOCK3, SPOUT1, SPSB1, SQSTM1, SRC, SREBF1, SRR, SRRM2, SRSF3, SSBP4, SSTR3, ST3GAL4, STARD13, STAT2, STIM1, STIP1, STK32C, STK38, STK4, STK40, STMN4, STOM, STX16, STX4, STXBP5, SUCLG1, SULT4A1, SWI5, SYN1, SYNDIG1, SYNGR1, SYT12, SYT13, SYT17, TAB1, TAF6, TAF8, TAFA2, TAFA5, TBC1D2B, TBC1D5, TCAF1, TCF25, TCTN1, TDRKH, TELO2, TERF2IP, TEX10, TEX2, TFAM, TFDP1, TGFBRAP1, TGOLN2, TH, THEM6, THRAP3, THY1, TINAGL1, TKT, TLE2, TLNRD1, TM6SF1, TMCC3, TMED1, TMED2, TMED4, TMEM106B, TMEM106C, TMEM117, TMEM126A, TMEM132A, TMEM14A, TMEM14C, TMEM150C, TMEM176A, TMEM176B, TMEM229A, TMEM260, TMEM263, TMEM278, TMEM39B, TMEM44, TMEM59L, TMEM63C, TMEM69, TMEM70, TMOD1, TMOD2, TMUB2, TMX4, TNFAIP1, TNPO2, TNS2, TOP1MT, TOR1AIP1, TOR1B, TP53INP2, TPD52, TPI1, TRAM1, TRAPPC13, TRAPPC3, TRAPPC9, TRIL, TRIM45, TRNT1, TRPC1, TSC2, TSEN15, TSPAN12, TSPYL1, TSPYL4, TSR1, TSSC4, TSTD2, TTBK1, TTC27, TTC9, TTI1, TTI2, TTL, TTYH3, TWNK, TXLNA, TXNDC15, TXNDC16, U2SURP, UBA1, UBA5, UBA52, UBE2D1, UBE2H, UBE3A, UBR1, UBXN2B, ULK1, ULK2, UNC5B, UPF1, UQCRC1, USP13, USP19, USP46, USP5, USP53, USP6NL, VAPB, VARS1, VAV3, VBP1, VEZF1, VHLL, VIPAS39, VPS35L, VPS37B, VPS39, VPS45, VPS52, VTN, VXN, WASF3, WASHC5, WDFY3, WDR81, WFS1, WHRN, WIZ, WSB2, WWC1, YWHAQ, ZBTB9, ZC3H18, ZDHHC12, ZDHHC24, ZFHX2, ZFYVE19, ZMYND8, ZNF101, ZNF227, ZNF251, ZNF266, ZNF276, ZNF444, ZNF629, ZNF76, ZNF771, ZNHIT2, ZRANB2
Column: 41386_2021_1027_MOESM4_ESM.xlsx-Table_S11-Unnamed_6
Caption: expression fold changes associated with NIC SST were small (<2-fold) (Fig. 2C and Fig. **S3**)  Supplementary Tables 3,4,6-13

Genes (1473): A3GALT2, AAMP, ABCA1, ABCA7, ABCC1, ABCC5, ABCC6, ABCD2, ABCG2, ABCG4, ABHD11, ABHD13, ABHD14A, ABHD17A, ABI3BP, ABL1, ABR, ACACA, ACACB, ACAD11, ACAD8, ACER1, ACOT11, ACOT8, ACOT9, ACSM5, ACTR10, ACTR8, ACVR2A, ADA, ADAM32, ADAMTS10, ADAMTS12, ADAMTS4, ADAMTS7, ADAMTSL4, ADARB1, ADGB, ADGRA2, ADGRG6, ADGRL1, ADK, ADNP2, ADPRH, AEBP1, AFAP1, AFAP1L2, AGAP1, AGTRAP, AHNAK, AHNAK2, AHSA1, AIMP1, AIMP2, AIP, AJM1, AK6, AKAP13, AKAP8, ALAD, ALDH1A2, ALDH1A3, ALK, ALKBH1, ALS2CL, ALX3, AMMECR1L, AMPD3, ANAPC1, ANAPC15, ANAPC2, ANGEL1, ANGPTL2, ANGPTL7, ANKDD1A, ANKFY1, ANKLE2, ANKRD10, ANKRD16, ANKRD28, ANKRD42, ANKRD52, ANO6, ANP32E, ANPEP, ANXA2, AP4M1, AP5S1, APCDD1, APOBR, APP, ARF5, ARFGAP2, ARHGAP24, ARHGAP29, ARHGAP42, ARHGAP6, ARHGEF12, ARHGEF2, ARHGEF6, ARID1A, ARID2, ARL3, ARL6IP4, ARL6IP6, ARMC9, ARMH3, ARNT, ARPC2, ARPC3, ARRDC4, ASAH2, ASAP3, ASMTL, ASNS, ASPG, ASPHD1, ASPHD2, ASXL1, ASXL2, ATF6B, ATG101, ATP10D, ATP11A, ATP1A1, ATP2A2, ATP5F1B, ATP5F1D, ATP5F1E, ATP5IF1, ATP5MC3, ATP5MJ, ATP5PF, ATP6V0B, ATP6V1C1, ATP6V1D, ATP6V1G1, ATP7B, ATPAF2, ATXN7L3, AUH, B3GLCT, B4GALT1, BAHCC1, BARX2, BAZ1A, BAZ2A, BCAT1, BCL3, BCL7A, BCL9L, BDH2, BGN, BHMT, BICC1, BICRAL, BIRC6, BLTP1, BLTP3A, BMF, BMP6, BMP7, BMPR1A, BNC2, BTBD3, BTLA, BYSL, C10orf90, C11orf87, C12orf43, C18orf54, C1GALT1C1, C1QTNF4, C1orf174, C1orf210, C1orf216, C4orf50, C7, C8orf33, C9orf43, CA8, CAB39, CACNA1C, CACNA1D, CACNG2, CACNG5, CACNG7, CAD, CALD1, CALM2, CAMK4, CAPN1, CARD6, CARMIL2, CARS1, CATSPERZ, CAV1, CAVIN1, CBFA2T2, CCDC142, CCDC25, CCDC85C, CCDC88C, CCDC92, CCDC9B, CCL27, CCN5, CCNA2, CCNT2, CCS, CCSAP, CCT3, CCT7, CCT8, CD163, CD300C, CD44, CD48, CD74, CD99L2, CDC123, CDC14A, CDC42BPA, CDH1, CDH22, CDH4, CDH5, CDK13, CDK9, CDKN1C, CDON, CELF3, CELSR3, CEP164, CEP250, CEP290, CEPT1, CFAP70, CFAP74, CFAP97, CGNL1, CH25H, CHD3, CHD6, CHD9, CHGA, CHGB, CHID1, CHMP2B, CHN1, CHST7, CIBAR1, CIRSR, CKAP5, CLASP1, CLCN1, CLDN1, CLDN2, CLEC10A, CLEC16A, CLIP3, CLSTN2, CLSTN3, CMSS1, CMTM6, CMTM7, CNST, CNTN2, CNTRL, COA8, COG1, COG7, COL12A1, COL14A1, COL1A1, COL1A2, COL3A1, COL4A2, COL4A5, COL5A3, COL6A2, COL8A2, COL9A1, COL9A2, COLEC12, COMMD3, COP1, COPE, COPS5, COPS8, COPS9, COQ3, COQ6, CORO1A, COX17, COX6A2, COX6B1, CP, CPE, CPEB2, CPEB4, CPED1, CPLANE1, CPNE9, CPSF7, CPT1C, CPXM1, CPXM2, CPZ, CRADD, CRAMP1, CREB3L1, CREB3L2, CREBZF, CRELD1, CRHR2, CRTC1, CRTC3, CRYBG3, CSDC2, CSE1L, CSMD2, CSNK2B, CTDSP1, CTDSP2, CTNND1, CTSC, CUBN, CXCL12, CXCL13, CXCL16, CYB5B, CYB5R5, CYBB, CYP1B1, CYTL1, DAB2, DACT2, DALRD3, DCAF8, DCN, DCP1A, DCST1, DCTN3, DCTPP1, DCUN1D5, DDI2, DDR2, DDX11, DDX24, DDX49, DDX50, DDX56, DDX6, DEK, DENND2C, DENND4B, DENND4C, DENND6A, DESI1, DESI2, DFFB, DGKD, DHTKD1, DHX38, DIP2A, DIP2B, DISP3, DLG5, DLK2, DMAC1, DMAP1, DMGDH, DNAAF9, DNAJA2, DNAJC2, DNHD1, DNMBP, DNMT3A, DNPH1, DNTTIP2, DOCK4, DOCK5, DOHH, DOT1L, DPH5, DPM2, DPYSL3, DRAM1, DRC2, DROSHA, DSCC1, DUSP11, DUSP5, ECHDC3, EDAR, EDARADD, EDN3, EEF1AKMT1, EEF1D, EFCAB10, EFCAB12, EFCAB6, EFEMP1, EHD2, EIF2B3, EIF3G, EIF5B, ELN, ELOVL1, ELOVL4, ELOVL7, ELP1, ELP2, EMC6, EMC7, EMG1, EMID1, EMILIN1, EML3, ENDOU, ENG, ENKUR, ENO1, ENOPH1, ENPP1, ENPP3, ENPP5, EOGT, EP300, EPB41, EPC1, EPC2, EPG5, EPHA2, EPHA4, EPRS1, ERN1, ERO1B, ERRFI1, ESF1, ETFB, ETS1, ETV3, EVA1B, EVI2B, EXOC1, EXOC3, EXOSC7, EXTL2, EYA2, FABP5, FAM151B, FAM168A, FAM171A1, FAM174C, FAM180A, FAM32A, FAR2, FAT3, FAT4, FBLIM1, FBLN1, FBRS, FBXL15, FBXL19, FBXL7, FBXO10, FBXO33, FGF1, FGF9, FH, FHL3, FIGN, FIGNL1, FKBP3, FKBP4, FKBP7, FKBP9, FLNA, FLNC, FMO1, FMOD, FN1, FNDC3A, FNDC3B, FOXC1, FOXC2, FOXD1, FOXJ2, FOXJ3, FOXK1, FOXN3, FRAS1, FREM2, FRMD4B, FRMD6, FRMD8, FSCN2, FSD1, FSTL1, FSTL4, FUBP3, FURIN, FXYD7, GAB1, GAB2, GABARAPL1, GABBR1, GALC, GALE, GALK2, GANAB, GAPDH, GARRE1, GCC2, GCNT1, GEMIN7, GGNBP2, GIGYF1, GINM1, GJA5, GJB2, GLB1L, GLIS2, GLRX2, GLRX3, GLS2, GLT8D1, GML, GMPPA, GNG11, GNG13, GOLGB1, GOLM1, GOSR1, GPAM, GPAT3, GPATCH8, GPC3, GPD2, GPHA2, GPR157, GPR17, GPR173, GPR4, GPR83, GPS1, GRAPL, GREB1L, GRIA2, GRIA3, GRIN2B, GSDMD, GSTO1, GSTO2, GTF2F1, GTF2IRD1, GTF3C1, GTF3C2, GTPBP6, GUCY2D, GXYLT2, H1-2, H4C8, HACD1, HAGH, HAUS2, HBS1L, HDAC7, HDDC2, HDHD2, HECTD4, HELB, HEMK1, HEYL, HGSNAT, HLA-DMA, HLA-DQB1, HLF, HMGCS2, HMGXB3, HS3ST3B1, HS3ST5, HS3ST6, HSPA8, HSPBP1, HSPG2, HTATSF1, HTRA2, HUWE1, HVCN1, HYAL1, HYCC2, HYPK, ICA1, ICE1, IDH3B, IFT38, IGDCC4, IGF2, IGFBP5, IGSF1, IL15, IL1R1, IL1RAPL2, IL2RB, IL6ST, ING2, INKA2, INPP5J, INPPL1, INSR, INTS7, INVS, IP6K1, IQCE, IQGAP1, ISLR, ITGA10, ITGB1, ITGB4, ITPKA, ITPKB, ITPR2, JAM3, JARID2, JCAD, JPH1, KANK2, KANK4, KANSL2, KARS1, KAT2B, KAZALD1, KAZN, KCNA5, KCNB1, KCNJ13, KCNJ14, KCNK9, KCNRG, KCNS2, KCNS3, KCNV1, KCTD13, KCTD17, KCTD20, KCTD21, KCTD9, KDM2A, KDM6B, KDR, KDSR, KHNYN, KIAA0408, KIAA0513, KIAA1958, KIF13B, KIF1C, KIF21B, KIF26A, KIRREL1, KITLG, KLF4, KLHDC8B, KLHL12, KLHL18, KLHL21, KLHL24, KLHL42, KLHL6, KMO, KRABD3, KSR1, LAMA5, LAMC3, LANCL1, LARS1, LBP, LDHA, LDLRAD3, LDLRAD4, LEPR, LGALS1, LGR4, LHFPL2, LHPP, LIG1, LIMCH1, LITAF, LMLN, LMO2, LNX2, LONRF3, LOX, LOXL3, LPAR1, LPAR3, LRIF1, LRIG1, LRIG2, LRP1, LRP6, LRRC17, LRRC27, LRRC32, LRRC49, LRRC4C, LRRC61, LRRC63, LRRN2, LSG1, LSM1, LSM7, LSM8, MAF, MAFB, MAGEE1, MAGEL2, MAL, MALSU1, MAML2, MAMSTR, MANBA, MAP3K1, MAP3K13, MAP4K4, MAP7, MAP7D2, MAPKBP1, MARS1, MAST4, MAT2B, MATK, MAU2, MBTD1, MCC, MDFI, MDGA1, MDH1, MDM2, MDM4, MDP1, ME3, MED12L, MED14, MED31, MEGF10, MEGF6, MEGF8, MELTF, METTL27, METTL6, METTL8, MGAT3, MICAL3, MICALL1, MICU2, MITD1, MITF, MLF2, MLXIP, MMP14, MMP19, MN1, MNAT1, MOB3B, MOBP, MOCOS, MON2, MPC1, MPG, MPP2, MPZL2, MRC1, MRC2, MRGPRF, MRI1, MRPL14, MRPL22, MRPL27, MRPL37, MRPL48, MRPS12, MRPS24, MRPS31, MRPS34, MRPS9, MSLN, MSX1, MTHFD1L, MTHFD2L, MTHFR, MTR, MTSS1, MTSS2, MTX1, MVB12B, MVD, MXD4, MXRA8, MYBPC1, MYD88, MYG1, MYL12A, MYO7A, MYRF, MYT1, N4BP2, NAA15, NAA40, NACC2, NAPEPLD, NBEAL2, NCAN, NCOA2, NCOA3, NDEL1, NDNF, NDRG1, NDUFA2, NDUFA5, NDUFA9, NDUFAF3, NDUFAF7, NDUFB2, NDUFB3, NDUFB4, NDUFB6, NDUFB7, NDUFS3, NDUFS5, NDUFS7, NDUFV1, NEK9, NELL1, NET1, NEUROD4, NFAM1, NFATC4, NFE2L1, NFRKB, NFU1, NGDN, NHLRC3, NHP2, NHSL1, NIBAN2, NID1, NID2, NINL, NIPSNAP3A, NISCH, NKD1, NKIRAS2, NKTR, NLGN2, NLRP1, NMT1, NOC4L, NOL4, NOLC1, NOP10, NOP56, NOSIP, NOTCH1, NOTCH2, NOTCH3, NPTN, NR2F6, NR6A1, NRGN, NRIP1, NSD1, NSD2, NSD3, NT5DC3, NTN5, NTRK3, NUBP1, NUDT14, NUDT21, NUDT22, NUDT9, NUFIP1, NUP160, NUP188, NUP205, NUP37, NUPR1, NUS1, NXN, NXPH1, NYAP2, NYNRIN, OCIAD1, OGDH, OGFOD2, OGG1, OGN, OLFML2A, OR51E2, OSR1, OTOF, OTUD4, OTUD7B, OXNAD1, P2RX7, P3H4, PACS2, PAF1, PAIP1, PALLD, PAQR8, PARK7, PARP10, PARVA, PATL1, PCBD2, PCDH8, PCDHGA8, PCGF2, PCNX3, PCOLCE, PCOLCE2, PCSK2, PDCD2, PDGFRA, PDGFRB, PDLIM2, PDPR, PEAR1, PELO, PFDN2, PFDN5, PFDN6, PFKM, PFKP, PGAP4, PGM2L1, PGM5, PGPEP1, PHF21A, PHF8, PHKG1, PHLDB2, PHLPP2, PHOSPHO2, PIGK, PIK3AP1, PIK3C2B, PIK3R5, PKD1, PLA2G6, PLAC9, PLAT, PLCL1, PLCL2, PLD1, PLD5, PLEC, PLEKHA3, PLEKHH1, PLN, PLOD1, PLSCR3, PLXNB1, PMFBP1, PMP22, PNRC1, POGK, POGLUT1, POGZ, POLR2B, POLR2K, POLR3E, POLRMT, POPDC3, PPA2, PPCDC, PPEF2, PPFIBP1, PPID, PPIE, PPIG, PPIP5K2, PPP1R13B, PPP1R16B, PPP1R3B, PPP1R3G, PPP2R1A, PQBP1, PRDM11, PRDM6, PRDX5, PRELP, PRKAB1, PRKAR2A, PRKCB, PROS1, PROSER1, PRP4K, PRPF19, PRRC2B, PRRT2, PSAP, PSMA1, PSMA4, PSMA5, PSMA7, PSMB10, PSMB4, PSMB6, PSMB7, PSMC2, PSMC3, PSMC4, PSMC5, PSMD2, PSMD4, PSMD6, PSMD8, PSMF1, PTGES, PTGFR, PTGFRN, PTGIR, PTPN11, PTPN13, PTPN14, PTPN4, PTPRN, PTRH1, PTTG1IP, PXDN, PYCR3, QPRT, QSER1, RAB11FIP4, RAB23, RABEPK, RABGGTB, RAD51C, RAE1, RAMP3, RANBP17, RANBP3L, RANGAP1, RARS1, RASL10B, RASL11A, RASL11B, RASSF2, RB1CC1, RBAK, RBBP7, RBFA, RBM26, RBM5, RBMS2, RBP1, RCBTB2, RCSD1, RECK, RELB, RELN, REM1, REPIN1, RESF1, RFX4, RGS16, RGS3, RGS4, RGS7, RHOD, RHOQ, RHPN1, RIC1, RIIAD1, RIN2, RIPOR2, RIPOR3, RIT2, RNASEH2C, RND1, RNF157, RNF220, RNF7, RNGTT, RNPC3, ROBO1, ROBO4, RORC, RPL10L, RPP21, RPP25, RPRD2, RPUSD1, RREB1, RRP1B, RSPH6A, RSPO1, RTCA, RTF1, RUBCN, RUSC1, RXFP1, RXRA, RYK, S100A6, SALL1, SALL3, SAMD11, SAMD14, SAMD9, SAMM50, SARNP, SARS1, SASH1, SAV1, SAYSD1, SCAND1, SCAND3, SCG5, SCMH1, SCN5A, SCN8A, SCYL2, SDCCAG8, SDHB, SEC14L5, SEC16B, SEC24A, SEC63, SELENBP1, SELENOK, SELENOM, SELENOP, SELPLG, SEMA3G, SEMA4G, SEMA5A, SEMA5B, SEMA6A, SEMA6C, SEMA6D, SENP1, SEPTIN6, SEPTIN7, SERGEF, SERPINF1, SETD5, SEZ6L2, SFRP1, SFT2D2, SFXN5, SGMS2, SGSM3, SH3BP4, SH3PXD2A, SHC1, SHISA8, SHROOM4, SIAH1, SIX1, SIX2, SLA2, SLAIN2, SLC12A5, SLC13A3, SLC13A4, SLC16A11, SLC16A12, SLC16A2, SLC17A5, SLC17A6, SLC19A1, SLC20A2, SLC22A6, SLC22A7, SLC22A8, SLC25A19, SLC25A2, SLC25A23, SLC25A24, SLC25A36, SLC25A4, SLC26A2, SLC27A2, SLC2A12, SLC30A4, SLC38A9, SLC41A1, SLC5A5, SLC6A12, SLC6A13, SLC6A20, SLC6A9, SLC8B1, SLC9A2, SLC9A8, SLCO1A2, SLCO2A1, SLCO4A1, SLCO4C1, SLU7, SMAD4, SMC4, SMO, SMURF2, SNED1, SNRNP48, SNRPA1, SNRPB, SNRPD3, SNRPN, SNX16, SNX2, SNX29, SNX30, SNX33, SNX4, SORBS1, SORBS3, SOX17, SPARC, SPDYA, SPEN, SPHK1, SPINK8, SPIRE2, SPRING1, SPRTN, SPRY3, SPTB, SQLE, SRM, SS18L2, SSB, SSC5D, SSH1, SSH2, SSPN, SST, ST6GALNAC2, STAB1, STAM, STAR, STARD13, STAT5A, STK38, STN1, STOM, STOML2, STOX2, STRA6, STX16, SUCLG1, SUCO, SULT2B1, SUSD6, SUV39H2, SVIL, SYCE2, SYNGAP1, SYNM, SYT12, SYT4, TAF3, TAL1, TANC1, TANC2, TAOK1, TARBP2, TBCC, TBX18, TCAP, TCEAL1, TCF15, TCF7L1, TCF7L2, TCIM, TCP11L2, TECPR2, TEK, TENM4, TENT5A, TET2, TEX10, TGFB3, TGFBR3, TGM2, THBD, THBS2, THOP1, TIFAB, TIMM13, TIMP1, TIMP2, TIMP3, TIPE2, TJP1, TKT, TLN1, TLR1, TM2D1, TM7SF2, TMBIM1, TMC7, TMEM114, TMEM115, TMEM132A, TMEM140, TMEM143, TMEM147, TMEM150A, TMEM185B, TMEM215, TMEM243, TMEM258, TMEM37, TMEM51, TMEM64, TMEM8B, TMOD1, TMTC4, TNFAIP3, TNNT2, TNRC18, TNRC6C, TNS1, TNS2, TOM1L2, TOMM40, TOMM40L, TP53INP2, TP73, TPGS1, TPI1, TPP1, TPR, TPX2, TRAK2, TRAM1, TRANK1, TRAPPC13, TRAPPC4, TRHDE, TRIM14, TRIM2, TRIM6, TRIM62, TRIO, TRIOBP, TRMT112, TRPC4AP, TRPM6, TRPV4, TSC1, TSC22D4, TSEN15, TSG101, TSPAN12, TSPAN7, TTC23, TTC39B, TTC9, TTLL4, TTYH2, TUBA1A, TUBA1B, TUBA1C, TUBB2A, TUBB4B, TXLNA, TXNIP, UBA1, UBE2E1, UBE2O, UBE3B, UBL5, UBR2, UBR4, UBXN2B, UCHL5, UFM1, UGCG, UGP2, UQCRB, UQCRC1, UQCRC2, UQCRFS1, USP19, USP40, USP49, VARS1, VAV2, VEGFD, VEZF1, VIM, VPS11, VPS28, VPS51, VWC2, WDFY2, WDFY3, WDHD1, WDR20, WDR36, WDR43, WDR7, WDR83, WDR86, WFIKKN2, WNK1, WNT10B, WNT6, WNT9B, WRNIP1, WSCD2, WTIP, XPC, XPO7, XXYLT1, YIF1B, YRDC, ZBTB21, ZBTB38, ZBTB40, ZBTB7C, ZC2HC1A, ZC3H4, ZCCHC14, ZCCHC2, ZDHHC15, ZDHHC23, ZEB1, ZFP36L1, ZFP36L2, ZFYVE9, ZHX2, ZIC1, ZMAT2, ZNF101, ZNF142, ZNF217, ZNF236, ZNF266, ZNF282, ZNF34, ZNF365, ZNF382, ZNF395, ZNF426, ZNF460, ZNF467, ZNF516, ZNF526, ZNF592, ZNF593, ZNF608, ZNF618, ZNF627, ZNF638, ZNF646, ZNF664, ZNF687, ZNF7, ZNF777, ZNF865, ZWILCH, ZZEF1
Column: 41386_2021_1027_MOESM1_ESM.xlsx-Male_NAc_core-Unnamed_3
Caption: and 1097 DE genes in male NAc core, shell, and VTA (Fig. 2C, Table **S1**)  Supplementary Table 1

Paper: PMC8358005 (part 3 of 4)
